Paper: PMC6602790 (part 3 of 8)
Gene lists read by software from the paper's tables and supplementary files (Rummagene). Names were converted to human gene symbols, whatever the organism studied; row order is not kept.

Column: pone.0218858.s018.xlsx-CD123vsmTEC-Table_S4_4_List_of_significantly_FDR_0_05_differentially_expressed_genes_log_FC_1_between_CD123_cells_positive_logFC_and_mTECs_negative_logFC
Genes (2378): OPN3 GPR183 VPS13C CD38 CD207 CARD11 MARCKS SLC29A3 TLE2 IRX2 SNX7 CD209 KMT2C TASL IGF2 KCNK6 SKAP2 CCDC80 PLBD1 MS4A4A GPX2 SEMA4A FABP6 ST3GAL1 FCGR3B KIF7 GSDME MCOLN2 GPR18 TCEAL7 PEMT EYA3 KIF3A SIGLEC12 FST NIPAL1 PLA1A PLTP MANSC1 FBXW8 TGFB1 ATP1B1 HSPB8 TNNT2 UMODL1 TLR7 LTB TXNDC5 TJP3 PPP2R5A RFLNB ADAP2 ABCA3 CGREF1 TUFT1 ZNF74 RBFOX2 PDLIM4 FXYD6 TBC1D9 CLDN5 FCGR1A NLN NUP62CL TNFRSF21 MTSS1 NXPH3 TLR8 VSIG4 S100A6 ATP13A1 ZDHHC20 CMBL ADCK2 HSBP1 LRRC4 UNC5B ZNF799 FBLIM1 D2HGDH PHOSPHO1 FAM163A CENPA LRRC36 ITGB7 GPR132 POU4F3 NEURL1 CASS4 EFHC2 NOXA1 CGAS SELL CEMIP CCL17 RCHY1 BPHL LY9 TMEM176B LONRF1 LPXN TNFSF12 CADPS ETNK2 CAMK4 TXN NEUROD1 ANKDD1A ADGRG5 ANKRD49 CXCR4 IL4I1 GPAT2 IFI27 NRTN ZNF77 CIITA IMPA2 SLC38A8 PITHD1 CLEC1A RGS14 PTPN6 MEX3A ILKAP SLC9A8 IL10RA PPP1R15A PRXL2A APCDD1 PIK3CD ERLN AP4M1 RCSD1 ZNF610 FABP3 SS18L1 B3GALT5 MMP25 NUSAP1 CCR8 RNF13 CNTN4 ABCA6 ZNF704 TMEM63B SP140 TMEM181 NCR2 XRCC2 DPP7 AIM2 FCHSD2 ADAM11 LRRC26 CCNJL TIMD4 RHBDF2 CGNL1 FBXO2 GABRA5 ANKRD65 KALRN GPR65 MS4A14 RUNX2 CPD CYFIP2 METRN AMZ1 DDR1 LY96 DOCK2 RIN3 DENND5B FOXO1 PPP1R13B MIF4GD ILRUN TMEM204 RCN1 MIA3 GLI3 PLPP3 RAB31 ALOX15 CYB561A3 PEA15 NLRP7 C1orf162 CD22 FGD3 SFN TNFSF13 TEAD2 FBXO32 CYBC1 AFDN SNCG LTF RASEF PNOC MED14 IFT22 NFKBID FRMD1 THBD MERTK CMTM6 PLEKHB1 XCR1 ADCY7 ANKRD24 PCED1B KLF12 FOXO6 CDH3 GIMAP2 ASB9 TAGLN3 FGGY ABI2 CALHM6 TPST2 BMERB1 GMIP CRYAB NKG7 CD53 CDC42BPA RASGRP2 MTDH ARPC1B MEGF10 S100A13 CLIP2 RAG2 PTCRA PRDM1 ST3GAL4 NT5C3B ATP13A2 IFITM2 GRIN2D CLEC18A CCND3 RIC3 RGS2 RPS6KA4 EVA1A GPR82 CASP8 ALDH3A2 LPAR3 TYRO3 TCEA2 LYN NAP1L3 NCKAP1 FOXO3 S100A14 EPB41L4A CDK20 ZFAT KIF3B SMARCA4 DLG1 NGLY1 ARL11 UBAC2 SLC2A6 GPBAR1 CXCL12 PLK4 NFAM1 PARP15 SIGLEC1 CLDN7 DAB2IP KCNN4 ZNF580 ALDH1B1 EPHX2 PIK3R5 CTSZ TUBB2B UGT3A2 PDLIM1 ARHGAP18 SLA SLFN12 CHDH SPNS3 TLR10 MME TSSK6 MGAT4A ITGB8 TNF LRRC8C FAM219B FLT3 LILRA6 SOX2 FANCB USP40 USP24 ENAH KCNK12 COG1 DUSP2 SPINK2 FKBP7 ITGA6 ARHGEF12 STRIP2 FYB1 ADPGK HOMER2 HPCAL1 JAML ARHGDIB CAPN6 LAPTM5 TMIGD2 SERINC2 SHF ADORA2A DUSP14 SLC37A2 SUN1 SLFN12L CTSV TP53I13 SIGLEC9 MAPT MMP9 CCRL2 SCML4 KIF1B TNNI1 AFF3 SEMA3A ENC1 SYNGR2 VMO1 GAL CD99 DCAF16 TPM1 OTULINL ALDH4A1 HES5 PSTPIP1 NFE2L2 GPC3 LAMB1 NUPR1 OTOF CCL22 TNIP3 CCNA1 NCKAP1L BLZF1 EYA2 ATP11A KIF13A ZDHHC12 STK11IP TAF2 PDCD1 GPSM1 UBIAD1 ISYNA1 GAS2 RAMP1 H2AC25 CAMK2B FLI1 PRTFDC1 EIF4EBP1 PEX5L TNFRSF10C DDX47 ZFYVE21 HOXA9 WRNIP1 TLCD4 MTURN PRRX1 ST8SIA4 IGFBP5 DSP ENO2 TRAF3IP3 LMCD1 HS3ST1 ZNF142 AIRE HMGB3 ZMYND10 MAPK6 MDK VAV3 IFNAR2 COQ9 GPR68 NEB STX1A PAX1 FOXG1 PARD3 BAMBI ITGB2 RAPGEF1 ALG8 JCHAIN MSI2 IGSF6 MCF2L MMP12 CLEC10A RSPH1 GPSM3 ADM2 UBE2J1 CLIC4 PTOV1 FBXO17 GIMAP8 PNMA8B ITPRIPL1 C2CD3 RRP8 C12orf75 RUFY2 SECTM1 ERCC6 SOD3 CXorf65 HAO2 CR1 GPM6A LDLRAD4 PSD3 SLC1A5 EMP3 CHAMP1 SVIL NHLH1 HCST CXCL3 EPHA2 FKBP9 ZNF19 SPA17 KCNE5 ALOX12 SLC35F6 CD36 NETO2 YPEL4 TRIM16 PKIA SLC20A2 KCNH2 CDKN2D SRGAP1 BARD1 LRRC37B GZMM FCGR2B OSBPL7 RBFA SEMA6B DES TGFBR2 TOM1L1 SEMA6A TCEAL4 SYN1 KANK2 RTN4R FCRLA CDH13 CCDC3 GAL3ST4 TNFSF10 ARHGAP27 ULK2 MEGF11 MFAP1 NDST3 TMC8 SPIB SIRPB1 TMEM109 TSC22D1 PIGN NPC2 DTX2 TMSB15A FZD2 CD19 NAT1 SEPTIN4 EDEM1 FMOD TRPV2 FCGR3A SCIMP ASIP SEMA5A SEC14L2 STAB1 ARHGAP45 DLL1 NCAPH PARD3B NAAA YWHAE SLC12A3 DPPA4 CRYZ ICOSLG SLC15A4 CETN2 ADGRG1 P2RY14 SCARB1 LCP1 MYBL2 SERPING1 LY75 NEDD4L ZNF385C TANGO6 ZNF70 CYTIP GPC4 MACC1 FNBP1L CARMIL2 ZNF660 CDYL CORO7 NME8 C1QA FAM107A SLIT3 PLEKHA6 PPFIA1 CYP2E1 ROR2 ZNF37A ELOVL1 PTPRT MYO7A AHNAK LGALS2 PLEK2 MAF STK39 PLCB2 KRT13 VAT1L KRT5 SUSD3 DSE FBXL16 GLIPR1 TNFSF9 CCL13 CTNND2 PPP1R27 NFIC IRF6 LRRC25 IGLL1 FATE1 SLC20A1 TRIM9 NUDT11 FOXB1 CHRNA1 XKR8 SRGN LGMN PTER ZBTB16 NLRP3 ICA1 ZNRF2 SLC6A12 HLA-B TNFRSF13B SAMD9 RAB26 ARSG CCL8 SLAMF1 ARHGEF1 ZIC5 LMO7 RUFY4 SIX1 AGO2 NIPSNAP1 GRB7 MAP1LC3A CD8B2 TBL1X XYLT1 SIDT1 UBXN11 FDXR WDR59 LILRB4 SEZ6L NXN JMY LILRA4 TMEM71 LURAP1L SMPX CDCA2 ZNF304 MALRD1 KCNIP3 KCNMB4 ROPN1L HRK RAB8B FAM168B DOCK11 NDUFV3 LST1 APOE C17orf100 NBPF1 TBATA CD300LF SPN PAK4 UNC79 SP110 ARHGAP33 HIP1R CYP27A1 RBMXL1 OSMR PCMTD2 TAGAP IL10RB GRK3 CD1A KRT17 TREM1 CD300E H4C8 JUNB CEP164 CADPS2 BRCA2 SPATC1 FAM222B PRDX2 F3 SDC4 CLEC5A PROC RELT C1S MDFIC CORO1C IRF7 MZB1 TAFA5 SMARCA1 ELAPOR1 PCP4L1 NRCAM PLXNB1 STK33 AASDHPPT ABI3 TMC4 MTARC2 TOP6BL PTGS2 SMC6 TSHZ3 KIAA1143 CHRNB4 PPP1R26 CCNA2 ANKLE1 DCLK1 STXBP1 KNTC1 DUSP15 RHOB ARIH1 UBFD1 HLA-DMA STARD13 ATP6V0A1 OAS2 AFAP1L2 RAB33A PAPSS1 EEF1A2 PSTPIP2 SOWAHD NBPF20 LAMP3 MSANTD3 CDH4 DOCK5 TNNC2 CTLA4 SARM1 ESRP1 MYL5 ERICH5 MS4A8 PCP4 PPP1R1B PRSS27 KCTD19 MORN1 TMPPE CD300A RAB15 SLC43A2 RPF2 ARHGAP15 MACROH2A2 TTK ETNK1 C3AR1 ZBED6 ALKBH8 PRKCD BLNK WDR86 HEY1 CX3CL1 HSPB3 NIN NUCB2 CSDC2 DYNLT1 ANKRD55 TRIM5 ERMAP ZNF366 IFNLR1 FCRL5 SLC43A1 PRUNE2 CELA3A IQGAP1 GPX7 TNFRSF1B TNNC1 NIBAN3 SKAP1 SPEF2 TRIM22 CDC25C IL2RG RNASE1 NUDT3 GIMAP7 RAB3A CTSW WWOX CSH1 PDE3B DYRK1A SLC3A2 TNFRSF13C PRKCQ TMEM178A MAML2 CD300C VPS35L CD79A SULF2 LRRC10B LZTS1 CSRNP1 GPR171 ZNF575 TECPR2 PISD PDE4D TCOF1 APOBEC2 HSH2D PTAR1 HPGDS INF2 CTXN1 GNB4 FNDC5 SMIM5 AIF1 KRT81 ZFP36 SIPA1L1 LYZ KIF24 PAQR3 PTK7 CHD7 SLC25A22 F13A1 FCGR2A TNFSF8 ARHGAP29 HVCN1 FUBP3 PICK1 MTBP DTNA NPFFR2 BCL2L14 TTC22 RPS23 L3MBTL3 SLFN11 PCLO PRRG3 KYNU BID CXCL2 CYP46A1 RILPL2 NLRC4 PECAM1 RUBCN FOSL2 UBASH3B MYL12A MSH5 LRRN2 PRSS23 PTGDS RAB12 P3H2 FAIM2 SPIC PLIN5 ZNF358 G0S2 GPR160 PALM PRR36 MEST CAP2 NYAP2 CHRND PRRG4 SEPTIN3 NME5 DMRT2 WDR45B TRIM29 EDNRA ENTHD1 SLAMF6 RHOG ABCA5 HLA-DRA SHISA2 MYD88 EFEMP1 DDX39A SUCNR1 OSTF1 TMPRSS6 C1orf198 NRGN TNFSF13B PXYLP1 TRIOBP ARID5B HCK NAGS TMEM132E FAM120B OLFM1 DGAT2 TIFAB PPP1R3F ADPRHL1 MPZL2 TSC22D4 KCNN3 CD58 PRMT2IP SLC60A2 KCNIP2 RNF150 MPEG1 CFAP263 CATSPERG LYL1 GP5 BNIP3 TMEM156 FCHSD1 LIPG RACGAP1 RGS7 ZDHHC6 STMN2 CXorf38 RASGRP4 PCTP LPCAT2 MFN2 CXCL14 SERPINB5 TGFBI VSIR CD1E SERPINB7 IKBKB INKA2 PRR13 WASL AMIGO1 HOOK1 TNNT3 ALOX5AP FCRL3 KRT86 C1QB MARCHF1 FCRL1 H2BC4 PLVAP IGFBP2 ARHGAP30 ILDR2 SPTBN4 DUSP26 DDHD2 TMPRSS3 NCR3 CASQ2 PPP1R16A DAB2 PRDM8 MAP6 CHRM4 DNASE1L3 UGT2B17 ARHGAP12 FHDC1 ATP2B2 LILRB3 KIF18B PNMA8A CLSTN3 ZNF286A CD101 UCHL1 VNN2 SLC25A19 QPCTL PPP1R17 CNDP2 CDA MRTFB LARP6 UNC5A CITED4 GPR137B DERL3 NAGPA CRIP2 MYBPC2 GALNT6 DEFA4 PAFAH2 TBC1D1 CD52 CSF3R TMEM106A PTPN7 PDE5A MB S100B HMOX1 DLGAP5 ALDH1A1 HLA-DPA1 CHMP4C CLEC9A PRKAB2 THNSL2 SMTNL1 SLC16A5 HHEX WWTR1 DLG2 NFIB SSX2IP BAALC KCNE3 CPT1A UBXN7 CLEC2D NRXN1 HLA-DQB1 LAMB3 TENM4 NPW CXCR3 PLD4 AURKB OPRL1 PVR TNNT1 MTUS1 ADGRE5 EPCAM SNAI2 LRP10 CSH2 RPGRIP1L YJU2B KDM5B PINK1 FLVCR2 CXCR2 LTBP2 ACP5 FOXD4L6 GLT1D1 PALD1 RASSF6 TEX14 TIGIT LILRA1 LANCL1 PRKAR2B TACC3 FAM174B SLC38A5 HABP4 ZFYVE9 F12 LRRK2 CYP2U1 SLC27A1 RIPK3 ADAT2 TTC24 C11orf16 RPS6KA6 EYA4 BCAS4 IGSF1 PLA2G2D CYRIB RAD9A ATP2A3 STEAP4 PGAP6 CTTN CHGB IGLL5 ZNF507 RRBP1 CNN2 PON3 CCL24 BTN2A2 FCER1G PACSIN3 PRAM1 DTL BORA SLC24A4 ZNF821 MYO1C MAN2A1 ELF4 CYBA CCDC152 VIM ERN1 C5orf24 OSM OXLD1 JPT2 ORC1 SEMA7A TESC RTL8A TUBB4B DRD4 TAPBPL CLEC4A ADA PLEKHO1 CLEC2B CEP41 RAB42 JAM3 TM6SF1 WNK3 APBB1IP TGIF1 PLEK CDADC1 GTF2IRD1 C11orf96 LRFN1 KIF19 GEN1 AP5Z1 NAPEPLD KLHL41 EMC10 GADD45A CD300LB TRPM8 GPR31 RHEX IKZF1 CCR1 DYNLT3 A2M ADAM8 CSF2RA MUC15 ARRB1 H2AX PITRM1 TMEM132A RBP5 OXCT1 MARK1 KRT14 AIP ZNF426 SPACA9 SNTB1 LDOC1 ADAM28 MCTP1 MAST2 GNG4 LRRN1 CLIC3 MARS2 ITGA3 GOLM1 SLC35D4 TTC39B KLK12 CTSS MYBPC1 PCSK6 PLEKHG5 CD2 CELSR2 MYO1G HAVCR2 R3HDM2 YES1 PLEKHA5 ILF3 MVK MEIS1 MAP3K8 CYBB GLB1 ANXA8L1 DNAAF3 COTL1 NEBL ZFYVE28 SNAP47 RUNDC3A ATP9A PIK3CG RAC2 MAP1B RP2 SERPINA1 SPX MYOG LLGL1 RUMY2 RGL4 INA APOBR HK3 ZNF619 GFOD1 SLC32A1 AJUBA GPR174 SLC30A6 DPY19L3 STAC IL9R GARNL3 ASPM FCRL2 FEZF2 RASSF2 SMAD1 PIK3R6 PKN3 FGD2 FOLR2 ZNF594 PRODH CAPN5 ALG1 ZNF730 C11orf21 CBFA2T3 CDH7 CLIC1 ICA1L KCNH3 HLA-DRB1 PCSK1N RIPOR1 NFIX GNAL FOXN1 CD14 CSK SNX22 UQCC1 PODXL2 BTLA CNIH2 PSMD9 PLXND1 MYL2 SDS LPAR5 ASGR1 ERC2 SPI1 BCAR1 ZNF57 CPA5 ZFP37 NOP2 SLC11A1 BAIAP3 WDR37 ATP1A3 TPBG POLD1 MNDA CD93 OASL NCF2 RBM24 CTNS RGL1 DPYSL3 NDN CCL19 CETP DIAPH1 GINS4 WAS EYA1 ANO10 CCR2 GSTM5 CDC42EP4 ASCL1 AKNA EMID1 UNC13D PHLDA3 IQCN MESD CCDC34 GDPD5 GZMB KLRF2 SLC2A1 NRROS BDNF GPR141 PDGFB GUSB TREM2 CD48 RNASE2 MUC3A PPP1R12B HK1 MICA TMEM245 NFIA YIF1B GPR37L1 C17orf107 STARD10 KRTCAP3 WDR41 NAB1 POU2F2 HCAR3 BIK TUSC3 PRDM15 SLC43A3 TNFSF11 RGS1 EFNB2 IFT57 CALN1 COL13A1 DLGAP1 RNASET2 EXD2 CLDN23 TMOD1 MYZAP NGRN SLC46A3 OLFM2 PAG1 EFCAB10 SLC7A5 SLC38A9 TANC2 CFP NRIP3 CYRIA NCOA2 USP45 SELENOW DBH CMTM3 CDKN1C CSF2RB IRX6 MRC2 SLC66A3 ARL6IP5 ISG20 RGS18 COX7A1 BEX1 TAP1 CALML3 PON1 SERPINB9 DEPDC1B CD37 MXD3 DAG1 CDC42EP5 BHLHA15 RAB11FIP2 MRAS ENG MPDZ STX11 LMNB1 HES6 CCDC74A MOXD1 IDO2 IL3RA PHF10 MS4A6A SIAE PLCD1 GNG12 SCARA5 SGPP1 PIK3AP1 YBX3 ESYT1 HLA-DQA1 POFUT2 MTUS2 CPVL MIB1 TP63 KHDRBS3 NOL12 HSPB1 FRMD3 MAPK10 CXCL16 SLC4A3 PLCG2 TPP1 NCF4 KCTD14 PSMC6 RGS19 SIAH1 SEL1L3 ADPRH MANEAL RAB36 PIF1 ZNF638 IRS2 RAB11FIP5 SH3BGRL2 TACC1 PSD4 ADA2 KLHL6 RPAP3 GPR34 ARHGAP9 GCSAML TMEM63A POLQ ZBTB20 MYL9 TTN CDS1 TCIRG1 BLK CNTRL ELMO1 CBY1 HSPA2 DYNC1H1 PI3 CAV1 MAP2K6 CKB CST7 SHCBP1 ARG1 CLEC12A COPRS UBE2QL1 ZFTA RNASE6 LIMK1 NID1 ZNF14 LOC124906010 GPR176 GHRL NELL1 CD40 LDB2 PTK2 TPPP3 MAPK8IP1 CCDC106 PLAGL1 FBLN5 ADAM23 HID1 MXI1 SOBP SERPINF1 DCLK3 CCDC71L TPX2 SCT ANK2 TIMMDC1 TNFAIP6 SEPTIN6 CKM PHACTR1 BMP7 DGKG PTGR3 CACHD1 ACTN2 ENPP2 CCR6 TMEM98 SCN3A MAGI2 BLCAP CNN3 PPP4R2 DTX1 SIGLEC10 IL12B DAPP1 MYH3 BRI3BP SPOCK2 DEF6 MSR1 DYNC1LI2 CLTCL1 CACNB2 PTPRO LBH GNG8 AOAH CEACAM3 CYP7B1 TMPRSS13 CD200 IL1R1 ERCC6L PSAT1 PASK NSUN6 MS4A1 LMO3 CRABP1 IRAG2 LRG1 ODAD2 MOB4 CDCA3 DGKD ACRBP KCNA5 TGFB3 HOXB2 CLEC2L CREB3L2 PDLIM3 NR4A3 SPINK5 CCL4 DENND2B CLDN4 DUSP8 PFN2 DMPK NTNG1 SPOCK1 SLC30A9 LY86 ZNF280D RBPMS B9D1 SLC25A34 PLA2G7 GIMAP1 SLC7A11 SIRPB2 ESPNL RAD1 CFC1 MLF1 GPR55 SASH3 TUBB4A IL18BP MICB PADI4 RGS12 MRFAP1 TAOK3 CEACAM21 IVL PIERCE2 TCF12 RTL8C FZR1 DMWD CX3CR1 LOXL3 CHGA WIPF1 PUS1 LAT2 RECK SIT1 HLA-DOB ZNF624 CBLC HIC1 TMEM121 HCLS1 SIGLEC6 E2F2 FES RNF2 KIF15 SYNE2 MEGF6 ATP6V1G2 LRRC14B PALLD SOX9 SPAG16 NLRC3 MYO18B RNF185 UBE2C ACVR2B RBP1 GOLGA6L9 PGBD2 BMP6 RNF149 ARHGAP25 PPM1J CERCAM KLHL40 TNFSF4 COL6A1 MAN2B1 CCL3 FXYD5 DACT2 MOB1A SOWAHC ERICH3 LOXL2 CARD6 STARD8 ARID3A CYTH4 PDZD7 FUCA1 IFT122 TRIM55 METTL14 ST6GALNAC4 UPK3A UQCR11 GRAMD1B MATK CD7 ABCB4 ST3GAL2 KLHL27 TCHP SOAT1 MTCH1 ZNF182 CD163 PTBP2 TGFB2 TSPYL1 KAZN FCRL6 TENM2 NEMP2 RIMS2 SLC4A8 LILRB2 P2RY8 MYL1 GPC1 TMCC2 MYO9A REEP2 PLSCR1 VDR SMIM3 TSPAN13 CCDC50 BLVRA TAF1A FERMT2 ZNF804A CDK16 NCS1 MESP1 VMAC CD80 ASPHD2 PLAU CD55 PARD6G APOC1 ANG KANK3 RGCC SLA2 FUT7 MEIS2 SUSD2 PER1 TP53I3 KIAA1549L ICAM2 AQP9 STK17B TMEM45A PLP2 KIF1A ACY3 AKAP13 FSTL4 AMOTL1 RGMB CCDC7 VSTM2L PSPH OSCAR S1PR4 S100A12 ACTA2 FCN1 RIMKLB RAI14 ASTN2 MARCHF9 THEMIS2 NEO1 SPHK2 CRLF3 PKP1 FCHO1 PRDM2 CCL25 IL24 FANK1 PSMB11 FUOM TEX9 SLC16A13 S100A16 DUSP5 TC2N LAMC2 CSRP2 NTHL1 LRRC32 CHST12 TBC1D10C KLHL35 HS3ST3B1 CIMAP3 DUSP1 LCA5 DGKE TMEM273 HSPA4L SLC27A3 SLC5A6 SPATS2L LCP2 CENPE TCEAL9 MAPRE3 CLDN9 ACTR8 RASD2 SOWAHA ERP27 PPM1E ZNF518B PLAUR ZBED2 LIMD2 PRR29 FNDC3B PEG10 GIPC3 VRK2 RSAD2 ACE CD180 CLU MYL11 CCAR2 ANTXR1 CRMP1 SQSTM1 ACP3 CMKLR1 ALG1L2 SGTA INSM1 NR6A1 GAPT CD24 TSR2 CRYM ROBO1 KIAA1671 FPR1 PPM1F PKDCC CTSB GSTM1 ITM2C LIMA1 NAGA GASK1B PRKCB DPEP2 SYNJ2BP TOX2 DBF4B OCLN IRF4 DRC3 KRT18 ATG4C MROH1 SYN2 VAV1 DBNDD2 ATP6V0E2 TSGA10 ARMC7 FBLN1 MATN2 GSE1 SBK1 NINJ1 NNAT TLE1 P4HB MYO1F RABEP1 CD79B TBC1D30 FAM227B EPHB3 NUDT15 DENND1C CHAC1 GLIPR2 EMB MYO6 LGALS3BP TP53AIP1 SAMD9L SLC4A4 MAPKAPK3 ZNG1B PHLDA1 ANKRD6 KCNK17 MAST4 PAM CASP10 TNRC6C GPR84 ATP8B4 ADGRE2 KCNH6 DPF3 SPCS3 AXL HUNK KLF5 HTR3A RASSF5 TMX3 KCNJ15 PIM2 PROX1 IL32 FFAR3 EME1 E2F8 IQGAP2 HLA-DRB5 RUBCNL KLF6 RASGEF1A CORO1A PLXDC1 COXFA4L3 RHPN2 TSPYL4 GFRA2 ARC CD33 GNA14 NR2F2 COX10 IRF8 MEFV TMX1 KIAA0040 NOD1 H1-5 CALD1 FAM114A1 IFIT2 MCUB TRAM1 FERMT3 EBI3 PTPRF PIAS2 SH3PXD2A THY1 IGSF3 S100A4 HMG20B FMNL1 MEI1 ZBTB5 TRPM2 TREML2 CCDC141 UNC93B1 MFAP4 TSR1 GNGT2 SLC7A7 C5orf34 MCM5 IL12RB1 JAK3 PHEX GYPE CSTPP1 ID2 UCP2 GINS1 PPP1R16B ELOVL6 ZNF700 ARHGAP22 TMEM198 LILRA2 PCBP4 CCDC88B NEIL3 ENTPD1 DEPDC7 CPE TICRR TCN2 LNX1 ITGAL KSR2 METRNL NR5A1 CBFA2T2 DAPL1 MAP2 RND2 CEPT1 HDAC4 ULK4 ICAM3 ZFYVE26 LIMCH1 KIRREL3 SFT2D1 LIPA MYO18A LRCH3 NR1D2 ABCG1 DOK1 ADGRL2 CLEC4E PTPN22 SAMHD1 GTF3C4 CNPY3 PRSS16 ATXN7L3B WDR13 CCL18 GDI1 CFAP184 HMGCS1 PGF WDR64 GNAI1 EZH1 SLC12A9 CFD NCOA3 LAIR1 NBEAL1 MILR1 TRIM24 PLEKHG4 DNM3 ARL15 MYADM GNG11 FFAR4 AP1M1 FAM53A PCOLCE KLRG1 PRCP SLC44A2 RAB3IP PLIN2 TTC8 ZNF273 LCOR CCDC88A KRT8 TYSND1 RAP1GAP2 RNF187 CPPED1 PPP1R37 MANBA CCDC69 TENM3 POU4F1 MYOT ADGRV1 C10orf105 MAP4K1 TBXAS1 SEMA3B PSORS1C2 PTPRE CSTB ARRDC5 SMURF2 GXYLT2 PAFAH1B1 SPAG6 GKAP1 DMTN RAP1GDS1 PTPDC1 GTF2E1 SPARC RNF182 SNX33 P2RY13 LTBP1 TLNRD1 SORBS2 STAP1 MARVELD2 TCTA ZFHX4 P2RY6 MIMS2 SLC37A3 DHRS9 CHST13 CCDC163 GRN AK8 GALR2 LYPLA1 CDH24 GPD1 PSIP1 ADAMTSL4 FOS PIEZO1 IL18 CISD1 WDFY4 SIPA1 MDN1 ACTC1 PPT1 NLRP1 MAP4K5 MOV10 PTAFR SCAMP2 KIF3C GTSF1 APOL3 HCAR2 ZNF496 IL27 TREML1 FOXD4L3 CRACR2A FAIM SLAMF8 MAL2 SRD5A1 BUB1 SLC12A4 BLOC1S3 TTC7A TCAF2 ZNF114 FCMR SIGLEC7 GFRA1 CCR4 AKT1S1 CRTAM ARHGAP36 PKP3 SEMA4D MAP7D2 CEP70 IFI44L SIX2 CLEC4C DRC11 IRF5 HIGD1B CYP26B1 AMMECR1 GNL3L TNFRSF12A CD247 KIF17 CD200R1 TUBB2A HEXB KCNK3 C1orf54 CCDC120 TYROBP AFAP1 SMYD1 SMG6 CMTM4 MYBPH TNC CDK5R1 ITGAX NFATC1 HRH2 SSPN ANPEP SELPLG SNX10 NSG1 JAG2 AAK1 IGF2BP3 TUBA1A SELENOM AGAP3 KREMEN2 IFI30 NDRG4 GNA15 TIMELESS GZMA LAG3 MSN CD84 ZDHHC1 SYNPO2 ZNF703 MS4A7 XAF1 ITPKB LPAR6 IL16 PIGQ MBOAT4 CENPF SNX20 ANKRD33B FBXL13 SLC17A9 MYL4 CDK14 PDIA6 FCAR ACTA1 TSEN34 PSMB5 SLC5A3 CTSC SCARF1 LILRB1 CPXM2 FAM124A ARHGAP4 SKI BCL2A1 SIGLEC14 IER3 PTPN14 BMF EBF1 LZTS3 POLR3H ANTXR2 MMRN1 CEP128 KMO LIFR MYH8 GRK2 CD83 HDGFL3 ZMYND11 FPR3 IGFLR1 COL24A1 TRIP6 TMT1A CD226 CACNA2D2 ID4 RNF130 RIPK4 PTPN3 SOX4 DUSP7 CYP1B1 DENND1B SLC35H1 BAIAP2L1 RAB14 MBP ENDOV ZC2HC1A NPNT SLC6A8 GLB1L FAM177B MNMIP1 PPME1 KBTBD11 RTN4RL2 OSBPL1A SLC25A4 MFSD1 LDB3 TOX3 WNK2 BEX3 GBGT1 CCR5 MPPED2 RPRM PAX9 C9orf40 MARCHF6 ANKRD44 TROAP ZNF285 TFEC TTLL7 TIPE2 SLC7A6 GM2A MAN1A1 CAV2 PATJ ESAM ZNF813 RTN1 ARL3 GTPBP2 CCDC8 PLAAT1 SCN1B MID1 INPP1 DCK ZFP90 ATP2A1 NIPSNAP3B RAB11FIP3 ZXDC PKP2 TCL1A CLIP3 LAMA5 UGCG RHBDL1 P2RY10 ENO3 KRT15 CD86 YPEL2 CCL3L3 FGL2 REM2 HLA-DPB1 RASGRP3 SLAMF7 ZNF423 SYNE3 LAX1 MORN2 BST1 FTL TASOR2 CYB5R1 CEP192 ZNF483 GALM CRTAP C8orf58 PLAC8 LIPC ESPL1 C1QTNF4 KIZ SMPD3 TLR3 ENPP6 RHOBTB3 ARHGAP11A PARVG FHL2 PACSIN1 PPP1R18 STX12 CD4 LAMP5 MYL6B EVI2B ABHD15 CCL4L2 KRT19 CXADR SUSD1 STK4 TRABD MUC6 CCDC85C ALOX15B CNR2 TNFRSF4 ADAMTS14 HLA-DMB SNRNP25 FAM229B SH2D3C LPL APLP1 ZNF418 SLC46A1 CLDN3 BRIP1 TTI2 PDPN CD69 LILRA5 C19orf38 COL17A1 SLC24A3 TARS3 SHB RTL10 RET C14orf132 CYSLTR1 ZNF846 WDR76 TNFAIP8 PLB1 ATP10A AP1S2 EVI2A FAM13C CSF1R TMIGD3 SH2B3 ARRB2 CAPG C16orf46 CDH2 ELAVL4 LMBR1 DENND2A NCK2
